Paper: PMC7531330
Gene lists read by software from the paper's tables and supplementary files (Rummagene). Names were converted to human gene symbols, whatever the organism studied; row order is not kept.

Column: Table_4.xlsx-72h_HCT116p53-KO-vs-CTR-Supplementary_Table_S4_Statistical_analysis_of_RNA-seq_data_from_HTC116_p53-_-_transfected_cell_line
Caption: (56 downregulated and 67 upregulated) in the HCT116 p53–/– cell line (Figure 3C and **Supplementary Table 4**)  Click here for additional data file
Genes (79): ATF3, ANKHD1-EIF4EBP3, ALKBH6, BCL2L2-PABPN1, IFI6, ZNF559, PTRH1, RUMY4, BCKDHA, CXCL8, H3C1, ZBTB18, GPR63, DUOX1, LOC102724594, PHLDB3, TMEM45A, PALM3, TMEM160, ZNF79, DSC2, ARMC9, SLC45A1, RAB43, KLHL28, TET1, PCCA, ZACN, U2AF1, DUSP2, ZNF691, ATG10, CHRNA7, PDE3B, CYB561D1, VDR, MOK, RAP1A, GPR137B, ZNF235, RAB20, ZNG1F, HOXA11, HES1, KLF11, THSD8, SGCB, ZNG1C, TEN1, NIPAL2, CRYL1, CEBPA, RBM48, ZNF525, GRIN1, PDK3, PBXIP1, BIRC3, ANKHD1, IRF7, NBEA, ANGPTL4, TAP2, PARP9, SMAD1, SUSD2, SLC44A3, ZFHX4, BAMBI, ALS2CL, GDF15, MARCKS, FOSL1, IL15RA, IFIH1, SULT1A3, ZNF668, H4C12, LTK

Column: Table_4.xlsx-72h_HCT116p53-KO-vs-CTR-Unnamed_6
Caption: (56 downregulated and 67 upregulated) in the HCT116 p53–/– cell line (Figure 3C and **Supplementary Table 4**)  Click here for additional data file
Genes (83): PALM3, VDR, THSD8, PTRH1, ZNG1F, CHRNA7, PDK3, SMAD1, MARCKS, DSC2, SULT1A3, ANGPTL4, IFI6, DHFR, GRIN1, PDE3B, BAMBI, ZNF525, PCCA, GDF15, RAP1A, ZBTB18, ATG10, RAB20, NIPAL2, H4C12, PBXIP1, KLHL28, HOXA11, CYB561D1, SLC44A3, HES1, GPR63, ZNF79, SLC45A1, CEBPA, IRF7, H3C1, PARP9, MT-ND3, BIRC3, BORCS8-MEF2B, ANKHD1, ALS2CL, BCKDHA, ALKBH6, ZNF559, CTAGE8, KLF11, SUSD2, IFIH1, BCL2L2-PABPN1, U2AF1, ANKHD1-EIF4EBP3, ZNF235, TEN1, RUMY4, ZNF668, RBM48, MT-ND4L, TAP2, GPR137B, ZACN, CXCL8, FOSL1, TMEM160, NBEA, ATF3, LTK, PHLDB3, RAB43, IL15RA, ARMC9, LOC102724594, CRYL1, TMEM45A, ZNF691, DUOX1, DUSP2, MOK, SGCB, TET1, ZFHX4

Column: Table_4.xlsx-Up-Supplementary_Table_S4_Up-regulated_genes_in_RNA-seq_data_from_HTC116_p53-_-_transfected_cell_line
Caption: (56 downregulated and 67 upregulated) in the HCT116 p53–/– cell line (Figure 3C and **Supplementary Table 4**)  Click here for additional data file
Genes (53): PALM3, SGCB, GPR137B, ALS2CL, CXCL8, HES1, IFI6, ZNG1C, PTRH1, GDF15, NIPAL2, RUMY4, VDR, HOXA11, MOK, BAMBI, PDE3B, SLC45A1, KLHL28, TEN1, H4C12, PARP9, ZNF525, RAP1A, RAB20, ANKHD1-EIF4EBP3, GRIN1, SMAD1, DUOX1, IFIH1, TMEM160, U2AF1, H3C1, ALKBH6, SULT1A3, ZNF79, MARCKS, ZBTB18, BIRC3, SLC44A3, ARMC9, CYB561D1, ZNF691, IRF7, ZACN, KLF11, CEBPA, ZNF668, SUSD2, PHLDB3, ATF3, DUSP2, CHRNA7

Column: Table_4.xlsx-Up-Unnamed_6
Caption: (56 downregulated and 67 upregulated) in the HCT116 p53–/– cell line (Figure 3C and **Supplementary Table 4**)  Click here for additional data file
Genes (54): PTRH1, IRF7, CEBPA, CTAGE8, VDR, DUOX1, RAB20, PARP9, H4C12, ZBTB18, PALM3, HOXA11, CXCL8, U2AF1, H3C1, PDE3B, ZNF691, PHLDB3, ZNF668, SGCB, TMEM160, NIPAL2, GDF15, SULT1A3, BAMBI, ZNF79, GPR137B, ALS2CL, MARCKS, HES1, CYB561D1, SUSD2, SLC44A3, TEN1, GRIN1, IFI6, IFIH1, ALKBH6, BIRC3, ARMC9, KLF11, BORCS8-MEF2B, ANKHD1-EIF4EBP3, ATF3, RAP1A, ZNF525, SLC45A1, CHRNA7, SMAD1, RUMY4, ZACN, KLHL28, DUSP2, MOK

Column: Table_4.xlsx-Down-Unnamed_6
Caption: (56 downregulated and 67 upregulated) in the HCT116 p53–/– cell line (Figure 3C and **Supplementary Table 4**)  Click here for additional data file
Genes (29): ANKHD1, DHFR, LTK, TAP2, BCKDHA, DSC2, ZFHX4, MT-ND4L, TET1, ZNF235, GPR63, TMEM45A, IL15RA, PBXIP1, MT-ND3, RBM48, ZNG1F, BCL2L2-PABPN1, CRYL1, RAB43, THSD8, ATG10, NBEA, PCCA, ZNF559, PDK3, ANGPTL4, FOSL1, LOC102724594

Column: Table_3.xlsx-72h_HCT116-WT-vs-CTRL-Supplementary_Table_S3_Statistical_analysis_of_RNA-seq_data_from_HTC116_p53_transfected_cell_line
Caption: in the HCT116 p53+/+ cell line (252 downregulated and 194 upregulated; Figure 3C and **Supplementary Table 3**)  Click here for additional data file
Genes (322): CDPF1, SEMA4G, CSKMT, PNRC1, TANGO2, SAMD13, SLPI, LOXL2, LRRC49, GRAMD2B, KLRC2, MXD1, CHMP4A, GAS7, CNTNAP3C, PRSS3, RAB43, CNTLN, CKLF, EIF3CL, RAB26, RGS17, REXO5, LAMA2, TMUB1, DDT, SLC27A5, TMEM201, DNAJB9, PBXIP1, RGMB, DEDD2, MDFI, FBXO32, MTERF2, IL32, E2F5, PELI2, HOXB3, POC1B-GALNT4, GTF2IRD2B, SMIM11, ANKRD36C, CLK4, FNDC10, RHOU, ENDOG, ZNF814, LANCL2, KLK10, CCDC92, MAML2, GRID1, TMBIM4, MINAR1, PDGFRL, SLC16A9, SCRN3, TOR2A, INO80B, CA12, HSPA2, SLC2A12, SNAI1, SAC3D1, SDSL, ENPEP, GOLGA8B, H3C10, RASA4, TMEM134, KLHL24, GPR37, ZNF711, ZNF576, TMEM144, ZC3H12A, CCDC28A, ABLIM2, ANKRD39, ANTXR2, DEPTOR, EPHB3, CMTM8, DUSP2, RILPL2, MORN2, OPHN1, FOLR1, ZNF254, NICOL1, H4C16, TRDMT1, PROB1, GCAT, SUSD2, B9D1, NEMP2, LRP1, COX14, BIRC3, CPA4, TBX18, HIRIP3, SLC5A3, PRMT6, TCP11L2, RGS9, ST7L, HES4, TBC1D3L, CREBRF, ADPRM, CCNG2, CDKN1A, BCL2, ZSWIM6, FAM227B, MTHFSD, MARCHF2, NDRG4, NR2F2, HSPBP1, CYTH4, FAT4, FEM1A, HASPIN, DAPK2, MSI1, POLR3K, ATF5, HMCN1, H2BC15, CFAP44, H3C12, ABHD14B, CEP43, WARS2, RYR1, ZNF780B, ERVK3-1, YPEL2, SERPINA5, REEP2, ATF7, IMMP1L, TEAD4, DSC2, PEMT, FKBP11, H3C13, LHX2, SYCP2L, RBM19, PCOLCE2, BIK, EPB41L4A, REPS2, CYP4F3, ANKHD1-EIF4EBP3, FAM241A, HAUS4, COG8, GLDN, NBEA, IGF2, THSD8, IFNAR2, NR4A2, ENTREP3, MAML3, AZIN2, KLK7, CFD, RGPD5, MTFR2, RAD51, EPHA10, ANTKMT, MAMDC4, LOC122513141, GOLPH3L, FRMD3, DISP2, LRRC8E, HR, MRPL12, ROR1, COL7A1, H3C15, DPP4, CLDN23, ANKLE1, GJB5, BOLA1, REX1BD, DHRS13, ENPP5, PDSS2, H2AC15, CCDC124, FXN, COL4A3, LCA5, ABCF2, SLC2A3, SDHAF2, SDF2L1, ATRIP, TVP23C, SEMA3D, MTMR11, SYNM, HS3ST3B1, SLC68A1, CACNA1B, H3C6, ATXN7L2, OTUD1, ZNF577, EPHA4, TAPT1, TOE1, SURF2, PRR5, SRM, FCHO2, ORMDL1, ZBTB45, ZNF417, NFATC4, SATB1, C22orf39, BCL6, H2AC21, TRPC1, FAH, SEPTIN3, NEBL, BORCS6, RELB, RGS16, H3C14, TMLHE, RGS6, CTU1, NAA60, ADCK5, RERE, ANK1, FGFBP1, ERMAP, PAIP2B, MDP1, AQP3, UBTD1, VWA5A, MCAT, ARHGEF39, TM7SF2, FN1, SLC29A4, ATP1A3, SLC25A19, ST6GALNAC2, CD58, SEMA7A, BTD, SLCO1B3, KDM7A, ATOSB, PTRH1, ABCA1, CYS1, C11orf68, CCDC9B, GPR39, XYLT1, PCDHAC1, VMA12, TNFSF18, ALG10, NCBP2AS2, PUSL1, PPFIA4, SMAD6, CXCL8, MRPS25, FUOM, PLBD2, DHRS4L2, CST6, DGCR6, ANK3, COL11A2, MLLT3, H2AC7, CPT1B, LOC102723553, HSPA1A, ZKSCAN4, GALNT4, PANK1, SYNJ2BP-COX16, PAFAH2, CCDC136, MEX3A, ORC1, H4C4, DDIT4L, DNAH1, GKAP1, PLCB1, TLCD3A, ZNF593, CDKL5, H3C4, DNER, H2AC14, ZNF613, IQCH, EEFSEC

Column: Table_3.xlsx-72h_HCT116-WT-vs-CTRL-Unnamed_6
Caption: in the HCT116 p53+/+ cell line (252 downregulated and 194 upregulated; Figure 3C and **Supplementary Table 3**)  Click here for additional data file
Genes (326): PPFIA4, COL11A2, GAS7, FNDC10, SURF2, ZNF814, H2BC15, NDRG4, IGF2, MAML2, RELB, RGMB, FAH, ANKLE1, FXN, MXD1, CST6, SAC3D1, DDT, RASA4, ZNF593, LHX2, IFNAR2, RYR1, RERE, H4C4, CXCL8, MLLT3, POC1B-GALNT4, PAIP2B, RAB26, CNTLN, ATXN7L2, NAA60, TMEM201, ORC1, E2F5, TRPC1, COX14, ABHD14B, LRRC49, DNAH1, SLC2A12, SDHAF2, ERMAP, REEP2, HASPIN, MAML3, ATF7, EPHA10, ANKRD36C, KDM7A, CPT1B, VWA5A, GLDN, CHMP4A, DNER, SLC29A4, H3C12, TNFSF18, SDSL, SYNJ2BP-COX16, HR, SLC27A5, GRID1, DISP2, H3C10, CFD, MSI1, DHRS13, COL7A1, FEM1A, GJB5, MSANTD3-TMEFF1, RAB43, MCAT, ANK3, TM7SF2, TANGO2, FBXO32, INO80B, GPR39, HSPA1A, TCP11L2, GOLPH3L, H3C6, H2AC21, CACNA1B, CDPF1, MORN2, WARS2, LRP1, GOLGA8B, HMCN1, SLC2A3, BCL2, FGFBP1, SLC16A9, SAMD13, CYP4F3, TBX18, HSPA2, NBEA, NICOL1, SLPI, CLK4, TMEM134, EEFSEC, SERPINA5, RGS16, MRPS25, COG8, CKLF, FAT4, SNAI1, PRR5, IQCH, H3C13, HSPBP1, PELI2, NFATC4, SLC5A3, ATOSB, NR4A2, FN1, PLCB1, IMMP1L, TMLHE, ANTKMT, MAMDC4, ATP1A3, SEMA7A, DNAJB9, TAPT1, BCL6, BTD, H2AC14, SLC25A19, DEDD2, CDKN1A, ZNF254, ABCA1, GKAP1, AZIN2, EMG1, TMUB1, HAUS4, MDP1, PEMT, H3C4, REPS2, CA12, MT-ND3, ANKHD1-EIF4EBP3, SRM, EPHB3, C11orf68, HIRIP3, ZNF780B, DPP4, ANKRD39, ZC3H12A, LRRC8E, GRAMD2B, DDIT4L, SLC68A1, REX1BD, SATB1, TOR2A, MTHFSD, MT-ND4L, ENTREP3, FRMD3, FKBP11, ATF5, ALG10, GPR37, SCRN3, POLR3K, NCBP2AS2, SLCO1B3, TRDMT1, MTERF2, IL32, SDF2L1, CTAGE8, TLCD3A, ZNF577, SEPTIN3, H4C16, CMTM8, MRPL12, TVP23C, PRMT6, CYS1, TMBIM4, RAD51, ABLIM2, SYCP2L, ZNF576, MTFR2, KLK10, CCDC124, PLBD2, NEMP2, CCDC136, ADCK5, CLDN23, CPA4, CCDC92, ABCF2, ANTXR2, TMEM144, SMIM11, PANK1, DSC2, C22orf39, HS3ST3B1, ZKSCAN4, SUSD2, CTU1, NR2F2, GCAT, BORCS6, BIRC3, GTF2IRD2B, HES4, H2AC7, ZBTB45, PAFAH2, ZSWIM6, FUOM, BIK, ROR1, RGS9, MDFI, CDKL5, CFAP44, H3C15, LANCL2, KLRC2, OPHN1, CD58, FAM227B, PUSL1, DHRS4L2, PAK6, DAPK2, PCDHAC1, ZNF417, RILPL2, SYNM, NPIPB3, ENPEP, PRSS3, THSD8, PNRC1, ST7L, CYTH4, PBXIP1, EIF3CL, SMAD6, PCOLCE2, H2AC18, ERVK3-1, ATRIP, SEMA3D, EPHA4, TEAD4, CCNG2, MTMR11, RGS6, ENDOG, RGPD5, MEX3A, BOLA1, H3C14, CCDC9B, CCDC28A, LAMA2, RHOU, DUSP2, RBM19, FOLR1, FCHO2, OTUD1, AQP3, VMA12, ZNF711, KLK7, SEMA4G, DEPTOR, NEBL, PDSS2, GALNT4, MARCHF2, LCA5, REXO5, YPEL2, TBC1D3L, PTRH1, KLHL24, XYLT1, EPB41L4A, PDGFRL, UBTD1, ADPRM, LOXL2, ENPP5, PROB1, MINAR1, CSKMT, RGS17, CREBRF, ORMDL1, COL4A3, B9D1, ANK1, ST6GALNAC2, H2AC15, ZNF613, ARHGEF39, TOE1, FAM241A, CEP43, HOXB3

Column: Table_3.xlsx-Up-Supplementary_Table_S3_Up-regulated_genes_in_RNA-seq_data_from_HTC116_p53_transfected_cell_line
Caption: in the HCT116 p53+/+ cell line (252 downregulated and 194 upregulated; Figure 3C and **Supplementary Table 3**)  Click here for additional data file
Genes (154): SNAI1, ANKHD1-EIF4EBP3, ARHGEF39, REX1BD, EPHA10, CNTNAP3C, CPA4, MSI1, PTRH1, CKLF, SDSL, COG8, INO80B, HSPA1A, RGPD5, RAB26, H2AC15, PUSL1, MRPS25, CTU1, CFD, CST6, BORCS6, ANKLE1, C11orf68, CHMP4A, DHRS13, H3C12, SURF2, ENTREP3, AZIN2, IFNAR2, NICOL1, PRSS3, ANTKMT, TOR2A, ZNF814, SAC3D1, IQCH, CDPF1, TEAD4, LAMA2, MTHFSD, FUOM, PRMT6, EIF3CL, COX14, HASPIN, CA12, SDF2L1, ABHD14B, LRRC8E, ATRIP, LOC122513141, H3C10, CLK4, TMEM134, FEM1A, CCDC28A, PRR5, RELB, TANGO2, LHX2, DGCR6, TOE1, RAD51, NAA60, BIK, GCAT, POLR3K, RGS16, HES4, MDFI, B9D1, BOLA1, SLC27A5, H2BC15, ZBTB45, PEMT, RBM19, ZC3H12A, H2AC21, H3C14, TNFSF18, MCAT, DEDD2, DDT, ERVK3-1, RGMB, SLC16A9, TMEM201, MRPL12, H3C4, MORN2, IL32, CDKN1A, NR2F2, UBTD1, H2AC7, IMMP1L, FXN, SCRN3, KLK7, ADCK5, ZNF593, POC1B-GALNT4, ORC1, ZNF576, TM7SF2, SLC68A1, ENDOG, MARCHF2, BIRC3, SRM, CCDC124, SMIM11, REXO5, FNDC10, HAUS4, H4C16, H3C15, CSKMT, FAH, HIRIP3, HSPBP1, PAFAH2, H2AC14, SEMA7A, LANCL2, ANKRD39, LRRC49, DUSP2, REEP2, SLC25A19, TMUB1, NCBP2AS2, CEP43, CXCL8, TBX18, ATF5, VMA12, ATP1A3, H3C13, ABCF2, SDHAF2, H4C4, MDP1, ATXN7L2, DHRS4L2, TLCD3A, THSD8, KLK10, SUSD2, MTFR2

Column: Table_3.xlsx-Up-Unnamed_6
Caption: in the HCT116 p53+/+ cell line (252 downregulated and 194 upregulated; Figure 3C and **Supplementary Table 3**)  Click here for additional data file
Genes (154): SLC68A1, ARHGEF39, MARCHF2, ZBTB45, IQCH, CKLF, H3C4, MORN2, H2AC15, C11orf68, H2AC7, CFD, TBX18, SCRN3, SDSL, RELB, H2AC14, BIRC3, CCDC28A, B9D1, TEAD4, RGMB, TANGO2, LRRC49, CDPF1, H2AC21, ABHD14B, SLC27A5, PRR5, SDF2L1, CXCL8, RGPD5, ENDOG, UBTD1, THSD8, CEP43, FXN, EIF3CL, H3C10, TMEM134, SEMA7A, DEDD2, MRPS25, CCDC124, ZNF576, DHRS13, IMMP1L, PRMT6, NCBP2AS2, GCAT, TMEM201, FNDC10, SNAI1, RAD51, HSPA1A, CA12, ANTKMT, MTHFSD, TLCD3A, HSPBP1, IL32, RAB26, SUSD2, MTFR2, TOR2A, H3C14, LANCL2, KLK10, NICOL1, H2AC18, SLC25A19, SLC16A9, PAFAH2, NAA60, SRM, PEMT, EMG1, CSKMT, ORC1, ZNF814, MRPL12, HAUS4, TNFSF18, PTRH1, ADCK5, PRSS3, MSI1, ATP1A3, CTU1, SURF2, DUSP2, CHMP4A, H4C4, IFNAR2, ANKLE1, ATRIP, RBM19, FAH, REX1BD, INO80B, H3C12, REEP2, DDT, POLR3K, ABCF2, BOLA1, SDHAF2, LHX2, SMIM11, ATF5, COG8, CST6, AZIN2, REXO5, FEM1A, ENTREP3, MDFI, H4C16, ANKHD1-EIF4EBP3, ANKRD39, ZC3H12A, COX14, LAMA2, SAC3D1, CLK4, PUSL1, BIK, TMUB1, HES4, LRRC8E, ERVK3-1, NR2F2, KLK7, MCAT, HASPIN, CPA4, HIRIP3, RGS16, H2BC15, DHRS4L2, PAK6, ATXN7L2, H3C15, TOE1, POC1B-GALNT4, CDKN1A, MDP1, ZNF593, VMA12, TM7SF2, EPHA10, FUOM, BORCS6, H3C13

Column: Table_3.xlsx-Down-Supplementary_Table_S3_Downregulated_genes_in_RNA-seq_data_from_HTC116_p53_transfected_cell_line
Caption: in the HCT116 p53+/+ cell line (252 downregulated and 194 upregulated; Figure 3C and **Supplementary Table 3**)  Click here for additional data file
Genes (168): PLBD2, AQP3, SMAD6, ZNF417, CD58, FN1, FKBP11, C22orf39, RGS9, RGS17, COL4A3, ANK3, CCDC92, PBXIP1, SLCO1B3, EPB41L4A, PROB1, HOXB3, LOC102723553, XYLT1, ENPP5, SEMA4G, DEPTOR, RHOU, SEMA3D, MINAR1, TVP23C, PDSS2, E2F5, SLC2A3, CACNA1B, SLC29A4, SLC2A12, OTUD1, TRPC1, SLPI, ERMAP, FAT4, CYP4F3, DNAH1, FAM227B, ALG10, REPS2, CLDN23, LCA5, IGF2, FAM241A, TRDMT1, ZNF711, RILPL2, ANKRD36C, SEPTIN3, DSC2, EPHB3, COL7A1, TCP11L2, DDIT4L, SLC5A3, GRAMD2B, SYNJ2BP-COX16, ANTXR2, CMTM8, H3C6, CNTLN, SYCP2L, DNAJB9, ADPRM, GOLPH3L, GRID1, CDKL5, TAPT1, GJB5, BCL2, CYTH4, PCOLCE2, CCNG2, KDM7A, EEFSEC, GLDN, OPHN1, PDGFRL, DISP2, FCHO2, ST6GALNAC2, ST7L, YPEL2, GPR39, PLCB1, DPP4, TMEM144, PANK1, PNRC1, TMBIM4, MXD1, BTD, SYNM, WARS2, ZNF254, ZNF577, NR4A2, PAIP2B, NFATC4, NEMP2, COL11A2, ORMDL1, TBC1D3L, ZNF780B, ABLIM2, FOLR1, CCDC9B, KLHL24, SATB1, CREBRF, ZNF613, RGS6, FGFBP1, CCDC136, SAMD13, HMCN1, FBXO32, ROR1, CPT1B, EPHA4, GALNT4, FRMD3, RYR1, PELI2, PCDHAC1, LRP1, ZKSCAN4, MLLT3, ATF7, RASA4, NEBL, GAS7, PPFIA4, LOXL2, DNER, ZSWIM6, CYS1, MTMR11, MEX3A, GPR37, VWA5A, ENPEP, RERE, RAB43, CFAP44, HS3ST3B1, HSPA2, ATOSB, GTF2IRD2B, TMLHE, SERPINA5, BCL6, KLRC2, DAPK2, NBEA, MAML3, GOLGA8B, HR, MAML2, NDRG4, MTERF2, GKAP1, ABCA1, ANK1, MAMDC4

Column: Table_3.xlsx-Down-Unnamed_6
Caption: in the HCT116 p53+/+ cell line (252 downregulated and 194 upregulated; Figure 3C and **Supplementary Table 3**)  Click here for additional data file
Genes (172): ZNF711, ZNF577, AQP3, TMBIM4, EEFSEC, SLC2A12, HMCN1, MSANTD3-TMEFF1, RGS17, MLLT3, RYR1, FRMD3, SYCP2L, BCL2, ATOSB, SEMA4G, DNER, NFATC4, ANTXR2, GRAMD2B, KLRC2, SLC2A3, GAS7, GALNT4, PAIP2B, TMEM144, SAMD13, FOLR1, GRID1, GOLGA8B, HS3ST3B1, ORMDL1, FKBP11, DPP4, CREBRF, ANKRD36C, ABCA1, FBXO32, CCNG2, MAML3, PLCB1, EPB41L4A, RGS6, RASA4, NDRG4, COL4A3, DNAJB9, TBC1D3L, FGFBP1, TRDMT1, MAML2, RAB43, CCDC92, CACNA1B, CCDC9B, FAT4, SLCO1B3, WARS2, H3C6, MXD1, SLPI, TMLHE, EPHB3, MTERF2, ANK1, BTD, ROR1, XYLT1, CLDN23, LOXL2, PDGFRL, GPR37, PELI2, RGS9, DEPTOR, ST6GALNAC2, SLC5A3, COL11A2, EPHA4, CCDC136, DISP2, YPEL2, E2F5, TRPC1, SEPTIN3, ST7L, RERE, GPR39, ZNF417, DNAH1, CFAP44, ENPP5, IGF2, MT-ND3, SYNJ2BP-COX16, NBEA, ABLIM2, SYNM, HSPA2, NR4A2, DAPK2, MEX3A, ZNF613, BCL6, PCOLCE2, ADPRM, SEMA3D, LRP1, ENPEP, OPHN1, CMTM8, CD58, RHOU, COL7A1, ZNF254, OTUD1, CPT1B, PNRC1, ZNF780B, GJB5, MTMR11, REPS2, LCA5, C22orf39, CDKL5, NEBL, HR, SMAD6, VWA5A, DSC2, PANK1, TVP23C, FCHO2, TAPT1, ERMAP, KDM7A, KLHL24, NEMP2, CYP4F3, PROB1, PPFIA4, PLBD2, GKAP1, ATF7, ZKSCAN4, ZSWIM6, CTAGE8, SLC29A4, CYS1, FAM227B, PBXIP1, PCDHAC1, GOLPH3L, GLDN, ALG10, SERPINA5, TCP11L2, FAM241A, NPIPB3, SATB1, FN1, ANK3, CYTH4, DDIT4L, PDSS2, CNTLN, GTF2IRD2B, MINAR1, HOXB3, RILPL2, MAMDC4, MT-ND4L
